Paper: PMC8648877
Source: Rummagene, which extracts columns of genes from supplementary tables. Genes are given as human symbols even where the study used another organism, and not in the table's order.

Column: 41467_2021_27341_MOESM6_ESM.txt--Gene_refGene
Caption: STK11, and KEAP1 are almost exclusively observed in LUADs24; LUSCs often carry mutations in TP5**3**  Supplementary Data 3
Genes (10): ATM, B2M, EGFR, FAT3, KRAS, NF1, PIK3CA, SOS1, STK11, TP53

Column: 41467_2021_27341_MOESM10_ESM.xlsx-fig2-Hugo_Symbol
Genes (2125): AAK1, AAR2, ABCA12, ABCA13, ABCB1, ABCC1, ABCC10, ABCC12, ABCC4, ABCC8, ABCD4, ABHD3, ABTB3, ACACB, ACAD11, ACAN, ACAP2, ACE, ACP7, ACSM3, ACSS3, ADAM15, ADAM2, ADAM30, ADAM32, ADAMTS10, ADAMTS12, ADAMTS16, ADAMTS18, ADAMTS3, ADAMTS9, ADAMTSL4, ADAT1, ADCK1, ADCY10, ADCY2, ADCY3, ADCY8, ADCYAP1R1, ADGB, ADGRA1, ADGRF4, ADGRF5, ADGRG4, ADGRL3, ADGRV1, ADRA2B, AFAP1L1, AFF2, AFP, AGAP2, AGBL5, AGFG1, AGXT, AJM1, AK2, AK9, AKAP12, AKAP6, AKAP9, AKNA, AKT1S1, AKT3, ALDH1A1, ALK, ALMS1, ALPK2, ALS2CL, AMBRA1, AMER1, AMER3, AMHR2, AMMECR1L, AMOTL1, AMPD1, ANK2, ANK3, ANKIB1, ANKRD11, ANKRD13C, ANKRD24, ANKRD31, ANKRD34C, ANKRD44, ANKS1B, ANKS6, ANO2, ANO5, ANTXR1, AP2B1, AP5B1, APAF1, APOB, AQR, ARAP1, ARAP2, ARCN1, ARHGAP10, ARHGAP6, ARHGEF10L, ARHGEF12, ARHGEF16, ARHGEF26, ARHGEF28, ARHGEF39, ARHGEF4, ARHGEF40, ARHGEF9, ARL15, ARL6IP6, ARMCX1, ARMCX4, ARRB1, ARSA, ARSJ, ASB10, ASCC2, ASCL1, ASCL4, ASF1A, ASH1L, ASNSD1, ASPG, ASPM, ASPRV1, ASTN1, ASTN2, ASXL2, ATAD2, ATAD5, ATF7, ATF7IP, ATG2B, ATL2, ATM, ATOH8, ATOSA, ATP10A, ATP10B, ATP6V0D2, ATP6V1B1, ATP6V1H, ATR, ATXN7L1, AXDND1, AZIN1, B2M, B3GNT9, B4GALT4, B4GALT6, B4GAT1, BAG5, BAZ2B, BBS4, BCAS3, BCAT1, BCKDHB, BCL2L14, BCL2L15, BCLAF3, BDKRB2, BEAN1, BEND2, BEND4, BLTP1, BLTP2, BMP15, BMP2K, BOC, BPIFB6, BPTF, BRCA1, BRCA2, BRD1, BRMS1, BROX, BRPF1, BRWD1, BRWD3, BSN, BTF3, BTN2A2, BZW2, C15orf40, C17orf67, C19orf25, C1QBP, C1orf141, C1orf216, C3orf70, C5, C6orf132, C7, C8B, C8orf76, CA7, CA8, CACHD1, CACNA1C, CACNA1F, CACNA1G, CACNA1H, CACNA1I, CACNA1S, CACNA2D4, CACNG1, CAD, CALR, CAMK2A, CAMSAP2, CAND1, CANX, CAPN7, CAPRIN2, CAPZA3, CARD11, CARMIL1, CARNS1, CASC3, CASD1, CAT, CATSPERB, CATSPERD, CATSPERG, CAVIN1, CBX2, CBX6, CC2D1A, CCAR1, CCDC120, CCDC141, CCDC149, CCDC150, CCDC170, CCDC172, CCDC174, CCDC180, CCDC185, CCDC33, CCDC39, CCDC47, CCDC57, CCDC71L, CCDC73, CCDC74A, CCDC85A, CCDC93, CCHCR1, CCKAR, CCKBR, CCL1, CCNDBP1, CCNJ, CCRL2, CCSER1, CD180, CD1B, CD207, CD226, CD2AP, CD5L, CD83, CD84, CD93, CD99L2, CDC40, CDCA2, CDCP2, CDH10, CDH11, CDH12, CDH13, CDH15, CDH18, CDH23, CDH4, CDH7, CDHR4, CDK19, CDK8, CDKN1B, CDKN2AIP, CDKN2B, CDX4, CDYL2, CEACAM6, CELF1, CELF4, CELSR3, CENPE, CENPF, CEP128, CEP152, CEP170, CEP170B, CEP192, CEP350, CEP72, CEP85, CERKL, CETP, CFAP20, CFAP20DC, CFAP44, CFAP46, CFAP47, CFAP54, CFAP61, CFAP69, CFAP74, CFAP97D1, CFHR4, CFHR5, CGN, CGNL1, CHCHD7, CHD1, CHD1L, CHD4, CHD6, CHD7, CHD9, CHERP, CHM, CHPF2, CHRM2, CHRNA4, CHST13, CHST5, CIAO2B, CIART, CIC, CIP2A, CISD3, CIT, CLASP1, CLASP2, CLCN1, CLCNKA, CLDN16, CLDN17, CLDN2, CLDN8, CLEC14A, CLEC4A, CLEC4M, CLEC6A, CLIC6, CLIP1, CLNK, CLPTM1, CLSPN, CLSTN1, CLTC, CLUH, CLVS1, CLVS2, CMKLR2, CNGA3, CNGA4, CNTN1, CNTN2, CNTN4, CNTN5, CNTNAP2, CNTNAP4, COBLL1, COG5, COL11A1, COL11A2, COL12A1, COL15A1, COL16A1, COL17A1, COL19A1, COL3A1, COL4A1, COL4A3, COL5A3, COL6A3, COL6A5, COL7A1, COLEC10, COPB1, COPB2, COPS8, COQ8A, CORO1B, CORO2B, CP, CPA1, CPA5, CPED1, CPLANE1, CPNE1, CPT1A, CPT1C, CRACR2B, CRISP2, CRISP3, CROCC2, CRTAC1, CRYBB1, CRYBG1, CRYBG3, CSAD, CSF1R, CSF2RB, CSMD1, CSMD3, CSPG5, CTCF, CTDP1, CTDSPL2, CTNNA1, CTNND2, CTR9, CTSG, CTTNBP2, CUL5, CUL9, CXCR2, CYB5R2, CYFIP2, CYLC1, CYP11B2, CYP19A1, CYP1A1, CYP2W1, CYP3A4, CYP4A11, CYP4V2, CZIB, DAAM1, DCAF12L2, DCAF5, DCAF8, DCAF8L2, DCBLD1, DCDC1, DCPS, DCST1, DCSTAMP, DCUN1D4, DDRGK1, DDX31, DDX4, DDX41, DEGS2, DEK, DENND1A, DENND2C, DENND4C, DGCR8, DGKB, DHDH, DHX29, DIAPH1, DIP2B, DIRAS1, DISP3, DIXDC1, DLGAP3, DLGAP5, DLL1, DMAC2, DMD, DMRT1, DMRT3, DMRTC2, DMXL1, DNAAF11, DNAH11, DNAH17, DNAH6, DNAH7, DNAH8, DNAH9, DNAJA4, DNAJB1, DNAJC11, DNAJC13, DNAJC14, DNAJC25, DNHD1, DNMT3A, DNMT3B, DNMT3L, DNPEP, DNTTIP2, DOC2A, DOCK10, DOCK3, DOCK4, DOCK6, DOCK9, DOP1B, DOT1L, DPEP1, DPPA4, DPRX, DPY19L1, DPY19L4, DRC1, DRC3, DRP2, DSC3, DSE, DSP, DSPP, DST, DSTYK, DUOX1, DYNC1H1, DYNC2H1, DYRK2, EBLN1, ECM1, EDC3, EDDM3B, EDEM1, EDEM3, EDNRB, EFCAB13, EFCAB5, EGFR, EHBP1, EHD3, EHD4, EHF, EHMT2, EIF2AK1, EIF2B2, EIF2B4, EIF3J, ELAPOR2, ELFN1, ELMO3, ELN, ELOVL6, EMC10, EMC2, EMC9, EMID1, EMILIN2, EML4, ENPP5, ENTREP3, EP300, EPAS1, EPB41L1, EPB41L5, EPC2, EPDR1, EPG5, EPHA10, EPHA3, EPHA5, EPHA6, EPHA7, EPHB3, EPHB4, EPHB6, EPRS1, EPX, ERCC6, ERGIC1, ERICH3, ERICH6B, ERVMER34-1, ESD, ESPN, ETHE1, ETV1, EVA1A, EVC2, EVI5, EVPL, EXO1, EXPH5, EXT1, EYA1, EYS, EZH1, EZHIP, F5, FAM135B, FAM13C, FAM171A1, FAM180A, FAM181A, FAM184A, FAM184B, FAM193B, FAM194C, FAM20B, FANCB, FANCD2OS, FAP, FARP1, FARSA, FAT1, FAT2, FAT3, FAT4, FBLN7, FBN1, FBN2, FBXL7, FBXO11, FBXO4, FBXO40, FBXW7, FCHSD1, FCRL5, FCRL6, FEM1C, FER1L5, FER1L6, FFAR1, FGA, FGD4, FGD6, FGF18, FHAD1, FHIP2B, FILIP1, FIP1L1, FIRRM, FKBP10, FLAD1, FLG, FLNA, FMN1, FMNL1, FMO4, FMO5, FMR1, FNBP1L, FOXB2, FOXG1, FRAS1, FREM2, FREM3, FRMD6, FRMD7, FRYL, FSAF1, FSCN3, FSIP2, FSTL4, FSTL5, FTSJ3, FUZ, FXYD5, FYCO1, FZD6, FZD7, G2E3, GAB2, GABRG2, GALNT3, GALR2, GAN, GANAB, GARIN1B, GARIN3, GARIN4, GAS2, GBF1, GCC2, GCN1, GDAP1L1, GDF10, GDF2, GDF5, GDF7, GDNF, GDPD5, GEMIN5, GFM2, GFOD1, GGA3, GGNBP2, GHR, GIMAP2, GIMD1, GIN1, GJA3, GJA8, GJB6, GK2, GLE1, GLIPR2, GLIS1, GLIS3, GLYCTK, GMPS, GNA12, GNAT3, GNB1L, GOLGB1, GOLM1, GP1BA, GP5, GPA33, GPATCH3, GPKOW, GPNMB, GPR179, GPR19, GPS1, GPS2, GPSM1, GRB7, GRIA1, GRIA3, GRIK5, GRIN2A, GRIN3A, GRINA, GRM1, GRM5, GRXCR1, GSDMC, GSK3A, GSPT1, GTF3C4, GTPBP10, GTPBP4, GTPBP8, GUCY2C, GUF1, GZMA, H2AC12, H2BC3, H3-4, H3C11, H3C12, H4C5, HACD3, HAND2, HAO1, HAO2, HAS3, HBEGF, HCN3, HCN4, HDAC9, HDC, HDX, HEATR6, HECTD4, HELZ, HEPACAM, HEPH, HFE, HFM1, HGD, HHIP, HIVEP2, HK2, HK3, HKDC1, HLA-DOB, HLA-DQA2, HLA-DRA, HLTF, HMGXB3, HMGXB4, HMMR, HMX2, HNRNPA0, HNRNPA2B1, HNRNPF, HOXA3, HOXB1, HOXB3, HOXC13, HOXD10, HOXD3, HOXD9, HRC, HRG, HRH3, HRH4, HS3ST4, HS6ST2, HSD11B1, HSD17B1, HSPA12A, HSPA1L, HTATSF1, HTR1A, HTR1B, HTRA1, HYCC1, IARS1, IARS2, IBTK, IFI44, IFT140, IFT56, IFT80, IGFBP3, IGFL4, IGFN1, IGHMBP2, IGSF10, IGSF9, IKZF1, IL17RD, IL18RAP, IL1R2, IL1RAP, IL1RAPL2, IL27RA, IL36R, IL38, IMPG1, ING5, INO80, INPP5F, INSC, INSR, INSYN2A, INTS1, INTS7, IPO4, IPO8, IQCF3, IQCN, IQGAP2, IQGAP3, IQSEC2, IQSEC3, IRAK1BP1, IRF4, ISX, ITGA1, ITGA10, ITGA4, ITGA6, ITGA8, ITGAL, ITGAX, ITGB2, ITIH1, ITPR2, ITPRID1, ITPRIP, IWS1, JAKMIP2, JARID2, JMJD1C, JPH3, JRKL, JTB, KALRN, KANK2, KANSL1, KANSL3, KATNIP, KAZN, KBTBD4, KCMF1, KCNA1, KCNAB3, KCNC1, KCNC3, KCNE2, KCNH5, KCNJ1, KCNJ16, KCNK2, KCNK7, KCNQ3, KCNT2, KCNU1, KCNV1, KCTD14, KDELR3, KDM1B, KDM4C, KDM4E, KDM5B, KDM5C, KDSR, KEAP1, KERA, KIAA0232, KIAA0586, KIAA0825, KIAA1549, KIAA1549L, KIAA2012, KIF13A, KIF13B, KIF18B, KIF1B, KIF24, KIF26A, KIF26B, KIF2C, KIF3A, KIF4A, KIF7, KIF9, KIFAP3, KIFC1, KIRREL3, KLF4, KLHDC1, KLHDC2, KLHL12, KLHL34, KLHL4, KLHL42, KLK2, KMT2C, KMT2D, KNSTRN, KRABD1, KRABD2, KRAS, KRIT1, KRT20, KRT39, KRT5, KRT74, KRTAP10-12, KRTAP12-1, KRTAP25-1, KRTAP26-1, KRTAP6-2, KRTAP8-1, LAG3, LAMA2, LAMA3, LAMB4, LAMC2, LAMC3, LARP1, LARP4B, LAS1L, LCE2B, LCP2, LDAF1, LDB3, LDHAL6A, LENG8, LGI2, LHFPL7, LHX8, LILRB5, LIMD1, LINGO2, LINGO4, LINS1, LIPT2, LMCD1, LMLN, LMNA, LMNTD1, LNPEP, LONRF1, LONRF3, LRBA, LRCH1, LRFN5, LRIT1, LRP1, LRP1B, LRP2, LRP4, LRP5, LRRC1, LRRC10B, LRRC14, LRRC4C, LRRC59, LRRC71, LRRC8E, LRRK2, LRRN4, LRRTM4, LRTM3, LRTOMT, LTK, LUM, LVRN, LYST, MAB21L4, MACC1, MACF1, MAGEB16, MAGEC3, MALRD1, MAN2A2, MAP1A, MAP1B, MAP2, MAP3K10, MAP3K11, MAP3K12, MAP3K5, MAP3K8, MAP3K9, MAP4K3, MAP4K5, MARK3, MAS1L, MAST4, MASTL, MATK, MATN2, MATN3, MBD3, MBD4, MBTPS1, MCC, MCEMP1, MCF2L2, MCM5, MCM7, MCM9, MDC1, MDGA2, MDN1, MED12, MED14, MED15, MEGF10, MEGF6, MEGF8, MEI1, MELTF, MEP1A, MEPE, METAP1D, METTL1, METTL4, MEX3A, MEX3B, MFAP3L, MFHAS1, MFSD12, MGAM, MGAM2, MGARP, MGAT4C, MGAT5B, MICALL1, MIEF2, MIIP, MINDY3, MINDY4, MIS18A, MIS18BP1, MKI67, MLH3, MME, MMRN1, MNS1, MOCOS, MORC1, MOSPD2, MPHOSPH9, MROH2A, MRPL38, MRPL45, MRPS23, MS4A14, MSH5, MSL2, MSX1, MTAP, MTCH1, MTF1, MTFP1, MTM1, MTMR10, MTMR11, MTMR7, MTMR8, MTRR, MTSS2, MTUS1, MUC16, MUC2, MUC5B, MUCL3, MUS81, MUSK, MVK, MX2, MXRA5, MYBL1, MYF6, MYH2, MYH8, MYH9, MYO10, MYO15A, MYO18A, MYO3B, MYO9B, MYRIP, MYT1L, N4BP2, NAA15, NAALADL1, NADSYN1, NAGLU, NALCN, NANOGNB, NAT10, NAV3, NCALD, NCAN, NCAPG2, NCKAP5, NCOA6, NDFIP2, NDST3, NDUFA6, NDUFAF7, NEB, NECTIN4, NEDD9, NELFCD, NELL2, NEURL1, NEUROD2, NEXN, NF1, NFAT5, NFATC2, NFATC4, NFE2L1, NGDN, NHLRC1, NHS, NID1, NIM1K, NIPAL4, NIPBL, NKX1-1, NKX2-4, NLGN1, NLRP10, NLRP11, NLRP3, NLRP8, NNMT, NOBOX, NOL4, NOL6, NOM1, NOP14, NOS2, NOTCH1, NOTCH2, NOTCH3, NOTO, NOXRED1, NPAS4, NPDC1, NPY1R, NPY2R, NR2E1, NRG2, NRK, NRXN1, NRXN2, NRXN3, NSL1, NSMCE3, NSRP1, NUAK2, NUCLEOLIN, NUDT6, NUP160, NUP54, NYAP1, OBSCN, OBSL1, OC90, OCA2, ODF2, OGFRL1, OLFM2, OLFM3, OLFM4, OLFML3, OMA1, OPLAH, OPN1SW, OPN5, OPRD1, OR10S1, OR13F1, OR13G1, OR13H1, OR14I1, OR1L8, OR1S2, OR2AK2, OR2AT4, OR2D3, OR2G3, OR2H1, OR2H2, OR2T4, OR2Y1, OR3A2, OR4A16, OR4B1, OR4C16, OR4D11, OR4D6, OR4K2, OR4X2, OR51A7, OR51T1, OR52B4, OR52H1, OR52N1, OR52W1, OR56A3, OR56A4, OR5AR1, OR5AS1, OR5B2, OR5B21, OR5D13, OR5D18, OR5H15, OR5H2, OR5H6, OR5J2, OR5P2, OR6C1, OR6F1, OR6M1, OR7G2, OR8D2, OR8D4, OR8H3, OR8K3, OR9G4, OR9Q1, OS9, OSBPL3, OSMR, OTOP2, OXGR1, OXSM, P2RY14, P3H1, PAAF1, PACS2, PACSIN3, PADI3, PADI6, PAGE1, PAGR1, PAK1IP1, PALLD, PANK4, PAPPA2, PAPSS2, PAQR6, PARP1, PARP8, PATE2, PATL2, PAX3, PAXBP1, PBRM1, PBX3, PBXIP1, PCDH15, PCDH20, PCDHA1, PCDHA2, PCDHB1, PCDHB7, PCDHB8, PCDHGA2, PCDHGA5, PCDHGA6, PCGF6, PCM1, PCMT1, PCMTD1, PCNX1, PCTP, PDE10A, PDE1C, PDE3B, PDE4C, PDE4DIP, PDE6B, PDGFD, PDILT, PDS5A, PEF1, PEG3, PENK, PES1, PEX6, PFAS, PFKFB2, PGBD4, PGK2, PGLS, PGM1, PGM2, PGR, PHEX, PHF19, PHF2, PHF20, PHF21A, PHF24, PHF3, PHF6, PHKG2, PHLPP1, PHOSPHO1, PHRF1, PHTF2, PHYHIP, PICK1, PIEZO2, PIGB, PIGG, PIGO, PIK3CA, PIK3CG, PIM1, PIP5K1A, PITPNC1, PITX1, PIWIL4, PKD1L2, PKHD1, PKHD1L1, PKLR, PKNOX1, PLA2G2F, PLBD1, PLCG2, PLCL1, PLCXD2, PLEC, PLEKHG2, PLEKHG4B, PLEKHG6, PLEKHM2, PLG, PLSCR1, PLXNA1, PLXND1, PML, PMS2, PNLDC1, PNLIP, PNMA1, PNPLA7, PNPO, PODXL2, POF1B, POFUT3, POLA1, POLE, POLG2, POLI, POLR2A, POLR3A, POLR3E, POTEA, POU1F1, POU2F1, POU4F2, POU5F1, POU6F2, PPFIA2, PPFIA3, PPHLN1, PPID, PPIG, PPIL6, PPOX, PPP1R13B, PPP1R3A, PPP1R3E, PPP1R8, PPP2R1B, PPP4R2, PPP6R3, PRC1, PRDM11, PRDM13, PRDM15, PREPL, PRG3, PRICKLE2, PRKAG2, PRKCG, PRKD1, PRKD3, PRKG1, PRODH2, PROM1, PROX1, PRPF40A, PRPF8, PRPS2, PRR14L, PRRC2B, PRRG3, PRRT4, PRSS21, PSD3, PSKH2, PSMD5, PSME3, PSME4, PSORS1C1, PSPH, PTCHD3, PTGER3, PTGFRN, PTGR3, PTK2B, PTK6, PTMS, PTPN12, PTPN6, PTPRB, PTPRC, PTPRD, PTPRE, PTPRK, PWWP2A, PXDNL, PXYLP1, PYCR2, PYGB, PYHIN1, PZP, QNG1, R3HCC1L, RAB12, RAB34, RAB3GAP1, RABGAP1L, RABGGTA, RAD52, RALGAPA2, RAP2B, RAPH1, RARS2, RASGEF1C, RASGRF1, RASGRP4, RBM12B, RBM19, RBM20, RBM26, RBM27, RBM28, RBM3, RBM33, RBM41, RBM46, RBM48, RBM5, RBM6, RBM7, RBP1, RBP3, RCAN1, RCE1, RCOR2, RD3, RDH11, RDH13, RDM1, RECQL, RECQL5, REG3A, RELCH, RELN, REM2, REPIN1, RERE, RESF1, REV1, RFX2, RFX5, RFX7, RGS16, RGS5, RGS7BP, RHBDF2, RHOBTB2, RIC3, RIF1, RIMS1, RIMS2, RING1, RINT1, RIOK2, RIOK3, RIPPLY3, RIT1, RLIM, RMDN2, RNASE2, RNASEH2B, RNASEL, RNF150, RNF213, RNF214, RNFT1, ROBO2, ROBO4, ROCK2, RP1, RP1L1, RPAP2, RPGR, RPIA, RPL10L, RPL3L, RPS24, RRAGD, RRM2, RRP8, RSPH1, RSRC2, RTCA, RTF2, RTKN, RTN3, RTN4RL2, RTP2, RTP5, RTTN, RUNDC3A, RUNX1T1, RUVBL2, RWDD2B, RXFP2, RXFP3, RXFP4, RXYLT1, RYR1, RYR2, S1PR3, SACK1G, SACS, SALL1, SAMD9L, SANBR, SAP130, SAXO6, SBF1, SBK3, SBNO2, SCAND3, SCARF2, SCFD1, SCGB1A1, SCIN, SCLT1, SCN10A, SCN1A, SCN3A, SCN5A, SCN9A, SCNN1G, SCRN2, SCRN3, SCUBE3, SDC2, SDHD, SEC14L1, SEC16B, SEC63, SELENOS, SEMG2, SEPTIN4, SERINC2, SERINC3, SERPINA6, SERPINB2, SERPINH1, SERPINI2, SESTD1, SETBP1, SETD2, SEZ6L, SFRP1, SFRP2, SFRP5, SFSWAP, SGO1, SH3BP1, SH3BP5L, SH3PXD2A, SHANK1, SHCBP1, SHH, SHROOM4, SIGIRR, SIGLEC1, SIGLEC6, SIK3, SIN3A, SIPA1L2, SIPA1L3, SIRPG, SIRT1, SIRT2, SIX4, SIX6, SKIDA1, SLAMF1, SLAMF6, SLC10A6, SLC11A2, SLC12A1, SLC12A6, SLC13A1, SLC15A1, SLC16A7, SLC18B1, SLC1A3, SLC1A5, SLC22A3, SLC22A8, SLC24A2, SLC24A4, SLC25A44, SLC26A5, SLC26A7, SLC2A1, SLC34A1, SLC35D3, SLC35F4, SLC38A4, SLC39A10, SLC39A13, SLC39A4, SLC3A1, SLC47A2, SLC5A2, SLC60A1, SLC6A2, SLC6A5, SLC6A7, SLC7A3, SLC8A1, SLC9A7, SLCO1B3, SLCO6A1, SLF2, SLIT3, SLITRK1, SLITRK2, SLITRK5, SLITRK6, SMAD1, SMARCA2, SMARCD1, SMC2, SMCHD1, SMPD1, SNRPN, SNTG1, SNX16, SNX20, SNX21, SNX31, SOBP, SORBS1, SORL1, SOS1, SOWAHC, SOX13, SOX30, SP140, SP6, SP8, SPACA6, SPACA9, SPAG1, SPAG7, SPAG8, SPAG9, SPANXN4, SPAST, SPATA13, SPATA18, SPATA31E1, SPATA7, SPATS2L, SPEG, SPG11, SPG7, SPHKAP, SPMIP2, SPMIP9, SPOP, SPRED3, SPTA1, SPTB, SREBF2, SRMS, SRP72, SRPK1, SRRM2, SRSF4, SSC4D, SSTR1, ST18, ST6GAL2, ST7L, ST8SIA3, ST8SIA6, STAB1, STAB2, STAC3, STARD13, STARD3, STARD8, STARD9, STIL, STIP1, STK11, STK3, STK31, STON2, STPG2, STRIP2, STXBP5, STXBP5L, STYX, SUCLA2, SULF2, SULT2A1, SULT2B1, SUN2, SUPT16H, SUPT5H, SUZ12, SVIL, SYNC, SYNE1, SYNE2, SYNGR1, SYNPO, SYT11, SYT2, SYT3, SYT4, SYTL1, TACC2, TAF1, TAF4, TAF6L, TAL1, TANC1, TANC2, TAP1, TAS1R2, TAS2R1, TAS2R38, TASOR2, TBC1D13, TBC1D14, TBC1D15, TBC1D16, TBC1D22B, TBC1D23, TBC1D32, TBCK, TBK1, TBX15, TBX22, TBX5, TCEANC, TCF4, TCHH, TCL1A, TDRD15, TDRD5, TDRD6, TDRD7, TDRD9, TECPR2, TEFM, TEKT4, TENM1, TENM2, TERF1, TESK1, TET1, TEX13A, TEX14, TEX15, TEX2, TEX47, TFB2M, TFE3, TFF1, TGFBI, TGIF1, TGM6, THADA, THAP8, THPO, THSD1, THY1, TIAM1, TIGD6, TIGIT, TINF2, TKT, TKTL2, TLCD3B, TLE4, TLL2, TLR6, TLX2, TMCO4, TMEM131, TMEM132B, TMEM132D, TMEM143, TMEM161B, TMEM207, TMEM213, TMEM218, TMEM223, TMEM256, TMEM41A, TMEM52, TMEM59, TMEM63C, TMIGD1, TMLHE, TMPRSS11E, TMPRSS3, TMTC3, TMTC4, TMX4, TNC, TNFAIP3, TNFRSF18, TNFSF14, TNFSF18, TNIK, TNKS, TNKS2, TNNT2, TNRC6B, TOB1, TOGARAM1, TOP3B, TOX, TOX2, TP53, TPCN1, TPCN2, TPR, TPTE, TRABD2A, TRAF3IP2, TRAPPC14, TRAPPC9, TRDMT1, TRDN, TREML1, TREML2, TRIM11, TRIM15, TRIM46, TRIM5, TRIM54, TRIM58, TRIM6, TRIM63, TRIM9, TRIP13, TRMT10A, TRMT6, TRO, TROAP, TRPA1, TRPC6, TRPM2, TRPM3, TRPS1, TRPV6, TRRAP, TSC1, TSC2, TSFM, TSHR, TSHZ2, TSHZ3, TSPYL1, TSSC4, TSTD2, TTBK1, TTBK2, TTC14, TTC21A, TTC31, TTC39C, TTI1, TTLL6, TTLL7, TTN, TUBB1, TWNK, TYW2, TYW3, U2SURP, UBE2D1, UBE4A, UBQLNL, UBR4, UBR5, UCK1, UGGT1, UGT1A6, UGT3A1, UGT8, UIMC1, ULK1, ULK4, UNC13C, UNC45A, UNC45B, UNC5A, UNC5D, UNC79, UNC80, UPF2, UPF3B, UPP2, UPRT, USH1C, USH2A, USP15, USP29, USP34, USP49, USP54, USP6NL, USP7, UTP14A, UTP18, UTP20, UTP25, UTP4, UTRN, UVSSA, UXT, VARS2, VCAM1, VCAN, VGLL3, VIRMA, VIT, VNN1, VPS13B, VPS13C, VPS13D, VPS37D, VPS41, VPS51, VSIG10L, VSIG2, VSIG8, VSTM4, VWA3A, VWA5A, VWA5B1, VWC2, VWDE, WDFY3, WDFY4, WDPCP, WDR11, WDR27, WDR33, WDR35, WDR36, WDR45, WDR59, WDR74, WDR75, WDR81, WDR87, WDR88, WDTC1, WFIKKN1, WNT2, WRAP53, WSCD1, WT1, WWC1, XAB2, XBP1, XIRP2, XKR3, XKR6, XKR9, XPO5, XPO6, XRCC5, XRN1, XYLT1, YDJC, ZBED2, ZBED4, ZBTB10, ZBTB21, ZBTB49, ZBTB7C, ZC3H12D, ZC3H13, ZC3H7B, ZDBF2, ZEB2, ZFHX2, ZFHX3, ZFHX4, ZFP14, ZFP41, ZFX, ZIM2, ZKSCAN8, ZMAT4, ZMIZ1, ZMYM1, ZNF101, ZNF107, ZNF112, ZNF180, ZNF184, ZNF189, ZNF205, ZNF214, ZNF217, ZNF226, ZNF229, ZNF23, ZNF233, ZNF235, ZNF236, ZNF256, ZNF286A, ZNF292, ZNF30, ZNF333, ZNF334, ZNF33B, ZNF341, ZNF385C, ZNF394, ZNF398, ZNF407, ZNF425, ZNF444, ZNF491, ZNF521, ZNF541, ZNF585B, ZNF607, ZNF615, ZNF622, ZNF638, ZNF641, ZNF646, ZNF654, ZNF670, ZNF672, ZNF677, ZNF680, ZNF683, ZNF687, ZNF695, ZNF7, ZNF71, ZNF711, ZNF716, ZNF75D, ZNF770, ZNF775, ZNF778, ZNF780A, ZNF782, ZNF831, ZNF835, ZNF839, ZNF846, ZNF865, ZNF891, ZNRF1, ZPR1, ZRANB3, ZSCAN21, ZSCAN23, ZSCAN5B, ZSWIM1, ZYX, ZZEF1
